Paper: PMC6783569
Source: Rummagene, which extracts columns of genes from supplementary tables. Genes are given as human symbols even where the study used another organism, and not in the table's order.

Column: 41467_2019_12393_MOESM8_ESM.csv--Unnamed_0
Caption: inflammatory disease state, we performed pairwise flow cytometry from blood and synovial fluid in **4**  Supplementary Data 4
Genes (678): TIMM8B, SLC4A7, IFNGR2, CALM2, SSR3, GPX1, CYSTM1, ASAH1, LAMTOR2, PLXDC2, LYAR, SSB, RPS6, RPS11, SAT1, EIF3L, GPX4, FOS, SELL, RNF130, UQCRC1, CLTA, KCTD12, C12orf75, RNH1, HLA-DQA1, CEBPB, PPM1G, RPS4X, ACAP1, RASGEF1B, RPL13, NCOR2, TM2D1, UBE2L3, RAP2B, NPL, VAMP2, HSPA5, RPL13A, BCLAF1, CD48, TEX264, RPS19, OPTN, ZFP36, LTA4H, GYPC, CDKN1A, NAA25, EIF5A, BANF1, BLOC1S2, SEPTIN9, STK4, DUSP23, CALM3, PLSCR1, SLFN5, TNFSF10, ARPC4, CDKN2D, ARID5B, EEF1A1, NPC2, RCAN3, BRI3, GRB2, STK17A, LILRB2, CTSL, SELPLG, HINT1, SLIRP, MKLN1, CD27, GNAI2, COMT, POLE4, RPS17, ATP6V1B2, RPL18, RPS20, CYFIP2, CTSB, CORO1C, CXCR4, SYF2, MRPL52, PTTG1IP, CTSA, IFI6, RPL8, PLIN3, BIRC3, LMO2, PPHLN1, CSTA, NFKB2, SLC39A8, DNAJC19, MAP3K8, RPL23A, FUOM, ARHGDIB, BCL2A1, EIF3G, IGSF6, CCND3, CNOT6L, FCGR3A, RPL14, TPI1, ODF2L, LAPTM5, CLEC2D, SARAF, PEBP1, STK17B, CTNNA1, STAT1, CD74, CORO1B, RPS15A, SNRPD2, CYTH4, EMD, ATP6V1G1, MPP1, TAF1D, RPS16, PRDX1, EIF3F, P4HB, NOP10, OGA, RPS19BP1, PRNP, ANXA5, SEC61G, RPL27A, GSTP1, MS4A7, C12orf57, MACROH2A1, TIMP2, STK24, FTH1, LGALS9, SLC25A6, IL7R, ADD3, ARF6, TNFSF13B, MFSD1, TYMP, HSPA8, NKG7, TIMP1, SNX10, XRCC6, HLA-C, PAXX, FXYD5, CNDP2, ANXA2, CHD1, CCT7, RPL22, HMOX1, RAC2, STAB1, PLEK, HSPB1, CRIP2, ISCU, SLC8A1, UQCR10, PDIA4, IFITM3, CYBB, GSTO1, CTSH, SNRPD1, HLA-DQB1, RPL9, FABP5, SNX3, TMSB10, GPRIN3, MLLT6, RPL32, YWHAE, N4BP2L2, CLEC7A, SNX2, IER3, MARCO, COX7A2, RPL18A, ERICH1, IKZF1, ATP6V0E1, RTN3, LY96, CD3D, YBX1, ITM2A, FN1, ACTR2, MT2A, PRPF38B, TRIR, RPS8, UBL3, ANKRD11, CELF2, FNBP1, CD37, SERPINA1, SKIL, EEF1D, TTC39C, SP100, CRIP1, NDUFA2, S100A9, BTG1, RASGRP1, ATP6V1F, MARCKS, PLEKHO2, DONSON, RPS3A, DSE, RAC1, IFI27L2, GGNBP2, PLAUR, AP1S2, BLOC1S1, RPS15, ATP5F1E, FKBP2, RPS23, RNASE6, CCL5, FCER1G, ISG20, SKAP2, LYN, UBL5, CUTA, FCGRT, MICOS10, EIF4B, RPL28, MSR1, GNG2, AP2S1, RPLP0, DPYSL2, EIF3H, MYL12A, PNISR, TLE5, USP36, DAB2, PQBP1, RAB32, RPS25, TUBB, POLR2J3, TMEM176B, RPS18, IKZF3, LSM6, RNMT, CD69, RPS9, TMX4, CD68, ATP5MF, TRMT1, MT-ND4L, SMCO4, PAG1, KLRB1, NDUFB11, AQP9, SOD1, NUCLEOLIN, FAM107B, RPL29, LST1, HLA-DRA, CD81, IL32, RASSF5, ZNF394, ARHGDIA, RPS5, SPOCK2, ATP6AP1, CD14, VCAN, RPN2, IL2RG, RNASE1, PDXK, ARHGAP18, CDC42SE2, RPL10, OAZ1, SERINC3, CD36, S100A11, VPS28, CXCL16, CST3, LAT, PYCARD, VTI1B, PCSK7, NACA, PGK1, CD9, SDCBP, SCO2, LAIR1, FOXP1, MYD88, SEPTIN6, BLVRB, EZR, PPDPF, UQCR11, TC2N, RPL26, SLC75A1, STXBP2, RAB31, GNG5, FLT3LG, CYFIP1, PDIA3, MPEG1, PBXIP1, RPL10A, HSPA1A, ACTB, HLA-DMA, LHFPL2, BTF3, TSTD1, KDELR2, CHD3, RESF1, BCL11B, NDUFA1, GABARAP, RORA, RPL7A, ATG3, CD63, BSG, RANBP2, FERMT3, ANXA4, NFATC3, CSF1R, PTAFR, KLF2, ROMO1, NUDT21, YWHAH, HLA-DMB, NKTR, HLA-DRB1, RPL24, LYZ, RAB10, ARID4B, TSC22D3, GPNMB, APOBEC3A, ANP32B, RETN, GIMAP2, NDUFAF8, CIRBP, CD163, CREG1, CFD, WDR54, RGCC, CALHM6, RPS3, GART, TOMM20, PPP2R5C, RUNX3, CORO1A, RPSA, SH3BGRL3, TSPO, HLA-DRB5, ATP5MJ, TTYH3, NOP53, CNPY3, RPS26, PCNX1, LTB, SERF2, UQCRQ, GLUL, HNMT, ARAP2, LGALS1, GRN, FPR3, UBE2B, GCA, SGK1, S100A12, EIF4A2, SLC43A2, IFI35, RPS2, PEA15, ANKRD12, SEPTIN1, GZMM, KLF10, PRKACB, C16orf54, CCL2, RPL35A, RPL19, RPS14, SUPT4H1, VSIG4, TPT1, RPL4, ICAM3, RBX1, ATP1B3, BDP1, RB1CC1, NCF2, RHOA, RIPOR2, LILRB3, APLP2, SLC38A1, RBM5, SLA, FUBP1, PRR13, CCL3, EIF4EBP1, EEF2, FCGR2A, ATP6V0D1, PTPRC, CTSZ, HSBP1, MT-ND6, HLA-DPB1, S100A8, YWHAG, DMXL2, NSMCE1, GSTK1, FTL, RPL30, CAPZA1, TYROBP, H2AJ, PPT1, ATP5MK, RPL3, DDX21, PRKX, SMAP2, ENG, TRADD, SRSF7, ILKAP, MEF2C, PDCD4, JAML, ID2, CAPG, CALR, RAB5IF, CSTB, TUBA1C, PSME2, VASP, CD3E, DDX6, RPS12, NDUFB1, MAT2A, POMP, RHOG, KTN1, CAMTA1, LAMTOR1, SELENOH, EEF1B2, AIF1, RBL2, PSAP, KIF2A, NAP1L1, SPP1, RPS27, SUN2, NOSIP, COXFA4L3, S1PR4, JAK1, INPP5D, LEPROTL1, HSP90B1, ETS1, RBM47, BAZ2A, TOB1, ANXA1, NSD3, RPS7, PCBP1, RPL7, ADAP2, CD3G, SYNGR2, COX8A, HTT, SH2D1A, CDC42EP3, H4C3, ERO1A, HCK, VAMP5, PTGER4, SON, RPL38, FCGR1A, NAP1L4, HNRNPA1, TMBIM4, PRDX2, BIN1, EMB, BTG2, LDHB, RPS10, MS4A6A, CALM1, ATP2B4, HLA-DQA2, CD6, AKNA, SLC11A1, SRSF5, BMP2K, SPI1, GPBP1, TCF7, SOCS3, PDE3B, CIAO2A, RPL5, RPL11, PRDX3, VAMP8, SSR1, CYLD, LGALS3, NPM1, ELOVL5, S100A6, RACK1, SMCHD1, CST7, SRSF11, LGMN, ATP6AP2, NAA38, NICOL1, PHPT1, RNF125, EVL, TBC1D10C, GZMA, LCK, LGALS2, TAOK1, MT1X, ADA2, RPL34, EPC1, RPL6, CTSD, RPLP1, LSM10, MIS18BP1, PLAAT4, TUFM, TUT4, USP3, SYNE2, UXT, MAPK1, TUBA1B, AKR1A1, MNDA, GIMAP7, RPL15, CD7, SVIP, CD84, OCIAD2, FYN, KLF4, DNTTIP2, C1orf162, RSL24D1, ANXA6, CCR1, NOP56, CYRIB, MEAF6, FCN1, NDUFB2, EIF4E2, CTSS, ZFP36L2, TNFAIP3, PHIP, BZW1, AKAP9, GRINA, GBP1, ME2, CDC25B, UBE2L6, DDX24, FAU, RPL31, RNF181, TPP1, POLR2L, SFT2D1, AP3S1, LIPA, ATOX1, ATF5, RPS29, SH3BGRL, COTL1, DUSP1, APOBEC3G, CRBN, CCDC167, RPL21, CMC1, HLA-DPA1, ACTR3, RPS27A, ATP6V0B, CD2, GZMK, CD52

Column: 41467_2019_12393_MOESM9_ESM.xlsx-Figure4d-variable
Caption: Source Data
Genes (16): DDX39A, IFNB1, STAB1, CD163, CLEC4E, ACTB, FCGR3B, CCL5, AKT1, CUX1, DDX39B, CD14, TNF, LTB, CSF1R, LYZ
